Paper: PMC13774481
Source: Rummagene, which extracts columns of genes from supplementary tables. Genes are given as human symbols even where the study used another organism, and not in the table's order.

Column: bmr.0435.f1.docx-1-Gene
Genes (30): AFP, AKR1C2, ALB, APOA1, ASGR1, CXCR4, CYP1A1, CYP1B1, CYP3A4, FABP2, FOXA2, GPD1, GSTA1, GSTA2, HHEX, HNF1B, KRT19, KRT8, LPL, NANOG, ONECUT1, POU5F1, SERPINA1, SLC51B, SOX17, SOX2, SOX9, TTR, UGT2A3, UGT2B11
